Paper: PMC12543315
Gene lists read by software from the paper's tables and supplementary files (Rummagene). Names were converted to human gene symbols, whatever the organism studied; row order is not kept.

Column: ijo-67-06-05806.nxml-Table_I-Gene_name
Genes (98): AASDHPPT, ABRACL, ACOT8, AFAP1, AGPAT1, ALG8, ANTXR2, APOD, ARL1, ATP5IF1, ATP5MK, AURKA, BTF3, C1QBP, CBX1, CCDC175, CHRAC1, CLIC1, CMC1, CNOT3, COIL, COX17, CRBN, DAAM1, DDX50, DEGS1, DERA, EIF1, ENOPH1, ESYT1, ESYT2, FBXO7, FHL3, GEMIN6, GID8, GOLM1, GPRC5A, GSKIP, GSTM2, GTF2A1, HAS1, HLA-B, HNRNPR, IFI6, IRF2BP1, JMJD6, KRI1, L3HYPDH, LAMTOR1, LAMTOR5, LMBR1L, MAP4K5, MPDU1, MRPL4, MRPL57, MT-ND2, MTIF2, NDUFAB1, NECAB1, NEDD8, NOP14, NSUN4, NUP62, PATL1, PFDN6, PLG, POLR2G, PPIC, PPM1H, PPP1R10, PRKCA, RABGGTB, RABIF, RNPS1, RPL7L1, RPP30, SAMM50, SCRN3, SEMA4C, STAG2, SUMO1, TAF10, TAGLN3, TAMM41, TAPBP, TBC1D23, TMEM128, TMEM38B, TOP2B, TPM1, TUBGCP2, UBQLN2, VTN, WDR3, WDR6, XIAP, YARS2, ZNF687
